Paper: PMC5222396
Gene lists read by software from the paper's tables and supplementary files (Rummagene). Names were converted to human gene symbols, whatever the organism studied; row order is not kept.

Column: pone.0169925.s002.xlsx-Sheet1-Unnamed_2
Caption: lines, CDKN1A red lines. (C) TP53 red lines and CDKN1A black lines (summarized in **S2 Table**)  The gene description, function and process of the p53-p21-annexin/S100A interactome.(XLSX)  Click here for additional data file
Genes (70): ANXA1 ANXA11 ANXA2 ANXA5 ANXA6 ANXA7 ANXA9 APEX1 CCNA2 CCNH CDK2 CDK7 CDKN1A CHEK1 COPS6 CR2 CREBBP CSNK2A1 CSNK2B CTSB DDX5 DYSF E2F1 E2F4 EP300 FOXO3 GAPDH HDAC1 HIF1A HNF4A HSP90AA1 KAT2B MAPK8 MED1 MNAT1 MUC1 MYC NFKBIA NUCLEOLIN PARP1 PCNA PDCD6 PHB1 PLG PPM1B PRKCA RB1 S100A10 S100A11 S100A13 S100A4 S100A6 S100B SMARCA4 SP1 SP3 SRC SRI TAF1 TFDP1 TK1 TP53 TP63 TP73 TRPV5 TRPV6 TSG101 UBB VCL XRCC6
